Source: Rummagene, which extracts columns of genes from supplementary tables. Genes are given as human symbols even where the study used another organism, and not in the table's order.

Genes (885): CX3CR1, SLC60A2, SMARCD3, TMEM187, ZNF396, NEIL2, TOR3A, VAV2, GNG12, ADAMTS5, LIX1, CDR2, FAM32A, ATPAF1, PCDHA1, RENBP, PGAM1, MAP6D1, TIRAP, MME, COPS7A, MFAP1, UCHL1, B4GAT1, GOLPH3L, SLC31A2, ABT1, SARM1, ANKRD13A, JPT1, PHKA2, EXOSC5, EIF2B2, DRAP1, TAF11, EBP, ANKLE2, PRPS1, PSME4, CBR1, DUS3L, SCART1, ZNF48, FAS, LPCAT2, RPUSD3, PCDHA4, TCEAL4, ZCWPW1, C1orf115, VCAM1, ATP5MG, ZNF282, PRDX5, SMUG1, UQCRC1, IDH3B, PICK1, RELL1, LAMB3, PRKAB1, NOSIP, ZSCAN22, SLC44A1, CCK, DNAL4, SLC6A13, SLC40A1, CHCHD6, B3GALNT2, BMP3, NDUFV1, CFAP119, EML6, TAGLN3, COLQ, FGFR1, ODF2, PSMG4, CYP2J2, ELP4, C1QTNF7, THEM6, PTGS2, NR1D2, STX3, SIRT4, PLEKHA8, ZBTB22, PER1, KLHL36, TUSC2, RNF113A, ASB1, THAP3, GIMAP4, ARL3, COX6A1, CBX1, TSTD1, DHRS13, ETV5, IFT122, TIMM17B, RFX7, RMDN3, BEX2, SUMO3, FMN2, P4HA2, PHB1, MPND, LIN7B, UQCRFS1, AAMP, LEMD2, NDUFS8, PGBD2, AP1S1, ARPC4, OSGEP, VASH2, POLR2L, COX14, DCAF11, QTRT1, NAPRT, C2orf72, HCFC1R1, PIGP, CRY2, PAK2, POLR2H, ZFP37, SNU13, GPM6B, RELL2, FKBP1B, SAMHD1, EXOSC7, INHBA, RPL7L1, HEY1, NEK3, SUGT1, NACA, PIGL, PSME2, SUN1, EIF4E1B, KCNJ13, MTCH1, ANKDD1A, FLAD1, COX7A1, ASS1, GGA2, SLC35H1, AP4M1, APBB1, TARBP1, RAD54L2, UFC1, TSNARE1, GLS2, B9D1, USPL1, CA10, C22orf39, MX2, CTSS, WWOX, MRPL39, IMP4, GPS2, PKD1L1, CPLX2, SLC25A14, TCEAL6, GPR150, PTPRC, DYNC2I2, DIRAS3, PACC1, PIGV, TSPAN2, SIAH3, THBS3, ALKBH4, PDK4, PRTFDC1, KCNK9, MRPL40, NKX6-2, TSR2, POLR1G, RNASE1, LPAR6, CA11, PTGFR, RPS6KA4, LRRC8D, IDUA, LRRC75A, RUNDC1, ECHS1, DUSP5, SFXN4, HAGHL, GLE1, SNAP47, MAP4K5, FBLL1, CTSK, ANKRD10, DYNLT2B, YARS2, DUSP3, FABP3, PIGBOS1, SERP2, WASHC5, CDC42BPA, MAL, TLCD3A, CHKA, MRM3, NDRG4, CDKN1C, RNF112, PTP4A3, PAFAH1B3, SMIM29, TUBA8, STK36, GATB, CDT1, SAYSD1, SLC25A11, BECN1, BDH1, PIP4P1, PLD1, PSMB7, ZBTB16, KCNA5, NSG1, TCEAL5, PDF, CENPO, APOOL, HARS1, RPN1, TTC31, TOR1A, MCF2L, NDUFS3, SLC17A5, SLC26A11, GPT, PEBP1, ZNF428, CYB561, DPCD, ELK3, KLHL27, BBX, SPINT2, ACTL6B, ATP8B2, SGCB, UTP14C, RCE1, SMIM45, CCDC57, COG4, SCO2, RILPL2, CCDC24, FCRLB, ZNF418, MIPEP, CNNM3, TEF, AKR1A1, AAAS, KRABD1, HMG20B, NIT1, APEH, KIF26B, CALB2, EFHD2, THAP6, STEAP1B, SLC6A6, EIF4H, NAXD, THAP11, RSAD1, JAM2, PREP, PSMD4, DDX23, IGFBP6, PNPO, MOB2, SRA1, ZNF800, PRR7, SAMD9L, MRPS18B, MRPL36, RCCD1, CAMKV, TIAM1, LGI1, SELENOP, SAPCD2, EZR, RASGEF1A, OPRD1, MPEG1, LZIC, NR2C2AP, HPSE2, EVI2A, PRKCQ, CUTA, ABCF2, CORT, TLR7, HVCN1, TAX1BP3, SCARA5, POLR3GL, RMI1, CMTM5, KHNYN, KLHL14, ZDHHC23, LAGE3, DHRS4, MTBP, KL, FAT2, YPEL4, WDR74, ATP7B, NPHP4, TRAPPC3, COA1, SH3KBP1, PDE10A, KCNS2, MMAB, PTPA, TM2D3, TGFBRAP1, STOX1, ZNF518A, ACTR5, LLGL2, EIF4E2, EIF3I, ELP6, UBL4A, CDK20, MCCC1, ZFYVE28, SPEF1, GALNT15, CWF19L1, KCTD13, FCHSD1, CLSPN, BEX5, PDAP1, RDH12, NDUFB2, FBXO42, NSUN5, CENATAC, UNC50, MTHFD1L, RRP9, FASTKD4, CLP1, ZNF844, ZNF862, SHTN1, SRP14, MYG1, MBNL3, COPS7B, METTL25B, EIF3K, CLK3, SAMSN1, TAGAP, LCP1, SNX12, TOX4, TMEM223, PISD, FGL2, ZFYVE27, TRAPPC4, NSG2, PCDHGB4, MORN1, BCAP31, TOMM40L, ESRRA, DCHS1, ONECUT2, DLG3, TLR6, ATP6V0D1, SYP, CTNNBL1, PFKM, USP5, ACTR1A, CARTPT, CACNA1F, BORCS8, HARS2, GPR162, LGR5, ENSA, ZNF784, MPPED1, NSMAF, ZNF44, TCEAL2, ZNF696, MPDU1, HMOX2, KIF9, PARK7, COX8A, CHRNA2, DOK4, DNAH1, AKAP1, MTFR1, HBEGF, CCDC183, TRIM7, GLOD4, PIGC, BCKDHB, CXCL12, GPATCH3, ARL4D, GPRIN3, SPIRE2, RASD1, PRMT6, ZNF169, FADS2, DTD1, MRPL27, CNPY2, EIF4A3, JPT2, MRPS7, NPRL2, NAT14, CD55, NOB1, SIRT6, SEC31B, PNMA6A, SLAIN1, ZNF778, KARS1, ALDOC, DDRGK1, IP6K2, CBLN1, SFR1, PEX7, ORAI2, C3orf18, IRGQ, PARP1, SUGP2, SCRN2, SENP8, SPAG7, DAP3, GRWD1, LOC730098, CENPF, DHRS1, HPS4, DHPS, SLC52A2, NPC2, GAP43, TUBB3, NDUFS2, TRIM67, PLAAT3, ANXA5, GLB1L2, BEX3, TSSC4, ATP5MC1, TRIM54, MGST1, ALCAM, STK16, PCDHGC4, MTG1, LYSMD1, TRIB2, SCN2B, PER2, RETREG3, DMKN, EIF5A, MPI, EXOSC2, MIEN1, VCF2, AKR1B1, NFS1, STRIP1, HDDC3, ERP29, FSAF1, NAA38, TMEM38B, PCDHGB7, HSD11B1L, ANKMY1, FRYL, CDK5, CPPED1, INO80, SAMD9, EXTL3, CDKN2D, ZMAT2, DNHD1, WNT10B, ELP5, TMEM205, KCNJ9, MTCL1, SURF2, CEP131, NDUFB11, CENPQ, NDN, RAB1B, CAMK1, POLR3K, CCDC28A, CYTH2, RAD51D, THAP7, APC2, CAT, WDR73, PEX5, AIDA, KLHDC8B, PDZRN3, ZNF71, P3H1, KLHDC3, MCRS1, MCHR1, PHF10, MIF4GD, UQCC1, BBS1, ADGRB1, TMEM38A, MRPL16, PRMT1, LENG8, RYR1, CD2BP2, PPIL1, SNN, CDCA5, LRPAP1, TMEM9, ENTR1, IFRD2, TTLL3, DLG5, BCAS4, FAM13A, BCL2L13, TBCE, ELN, TYSND1, BRK1, GPRIN2, TUBGCP6, CCDC12, SGSH, SPX, AP2M1, CUEDC1, RCAN3, UBE2J1, RGS10, PSMG1, RNF41, PPP1R7, EIF2B5, CEP95, UQCC2, SELENOH, GNG3, RBM7, COMMD1, ANAPC7, HSD17B7, TTC23L, NPLOC4, PARP4, ZSWIM3, HHIPL1, USF1, HDAC8, TCF7, TBC1D20, NINJ2, DCTN2, PXDN, HTRA2, CREB3, CD84, MUC20, WHR1, ZNF92, CFDP1, BCS1L, CSRNP1, SLIT1, HELLS, GET3, COL10A1, SH3BP5L, NDUFS5, SNRNP25, CCDC107, HGSNAT, ZNF582, PPIL3, ANKS1A, GPAT3, EGR1, NUDT22, SGCE, BTBD6, SAT2, PSMG3, ACVR2B, DHX16, LCMT2, GSDMB, WNT3, MAGEF1, ZNF622, DNAH9, MORN3, SNRPD3, GALE, DDIT4L, ATP5F1A, DPH7, COL5A1, GCHFR, HIF3A, INTS15, TRPC3, GOLGA7, CPNE7, ATP6V1F, CRYBG3, SLC8B1, FAM241B, ZNF688, PRSS12, SNCG, TUBB2A, NIPSNAP1, YIPF3, ALS2, LAMTOR4, IAH1, ACAD8, LRRC10B, ITGB3BP, STAT6, ZKSCAN3, PIGG, POLR1C, GLTP, ARPC5L, OAS1, CIAPIN1, COMMD7, TWF2, MNDA, MRPS25, SLC26A8, CERS5, PSMD3, AGTRAP, CDH20, MRPL28, CHGB, ZNF611, SST, CNNM2, PLA2G7, NABP2, MLF2, FAM227B, C1QL1, NINL, IL34, SPATA31G1, HSPBP1, BEX1, SLC35A2, BICD2, CCDC28B, MVD, PKIG, ADCK1, TUBA1B, PEX12, TANGO6, PIM2, ANKRD40, EPS8L2, DBNDD2, AIFM3, CNOT9, CRHR1, PEX26, PIERCE1, SMARCD2, CPED1, RIPOR3, CCNL2, PLEKHG5, TIMP4, NEK9, DICER1, C1orf216, ALDH1B1, STK35, DACT1, FAM171B, RIT2, CHCHD7, PTCD1, COL6A6, FAM131A, DDX59, PIN1, SNUPN, ZNF511, LRRC58, TTC9C, TANK, ITGA2, TFIP11, TIGD3, OMG, MBTD1, SMIM10, IFT172, TMEM120A, DNAH2, DNPH1, MRPL55, SENP3, CYB561D2, HERC5, SMDT1, CPLANE2, PDCD2L, FANCG, ICMT, BPHL, ATG101, FTSJ1, TLE4, FAM114A1, FADS1, CALCRL, MRTO4, SLC61A1, CCDC121, VWA1, PDPR, STAT5B, PIGS, GIMAP6, ACOX3, GBA2, HAGH, CCNDBP1, COL4A3, SNAPC5, CTU2, MYL6B, WDR46, NUP93, SRC, GDF7, TPI1, DLX1, FASTK, TRPC4AP, GPN2, ERGIC3, TBCCD1, SMPD2, P2RX6, ASB13, KDM4A, GEMIN7, FAM149A, EMC9, ACTR3B, POMGNT1, SULT4A1, CTBS, NOP56, PCP4L1, RNF25, CAMLG, TF, TMEM255A, ARF3, PIH1D1, VOPP1, CFAP46, ATP5MC2, DET1, NFATC4, PTAFR, ZNF251, SAE1, UNC119B, ERH, SLC25A24, MTMR3, MRPL58, SLC2A11, DIABLO, MRNIP, KIF22, NPM2, PCDHAC1, CDC16, ANKRD33B, ARAP3, FBL, CYBB, EEF2K, ZNF446, GFOD2, SLC6A11, LBH, BCR, TTC39A, KIAA0319L, PSEN2, N4BP2L2, ARK2C
Column: 41467_2019_11335_MOESM8_ESM.xlsx-Sheet1-genes
Caption: sets, which accounts for some genes just missing a threshold for significance in one group1**6**  Supplementary Data 6

Genes (142): ATP5MC3, NDUFA1, UQCRB, NDUFA12, CPT1C, UQCR10, NDUFA8, MAOA, NDUFS2, SDHA, MAP2K4, TXN2, DMAC2L, MAPK8, LRRK2, ATPAF1, ATP5MF, ATP5PO, PARK7, NDUFS3, APH1B, COX6C, ATPAF2, SDHB, NDUFAF1, NDUFA3, PINK1, NDUFA11, TRAK1, NDUFA10, HSD17B10, MAPK12, SOD2, RHOT2, NDUFA9, NDUFAB1, ATP5F1A, COX7B, NDUFV3, CASP8, NDUFB7, UQCRH, CASP3, COXFA4, MAOB, BACE2, NDUFS4, UQCRC2, ATP5PD, COX6B1, FURIN, NDUFB9, CYB5R3, COX8A, NDUFS8, GPD2, UQCRQ, MAPK10, FIS1, NDUFV1, NDUFS7, DHODH, ATP5F1B, PSEN2, NDUFB2, PSENEN, GSR, PRDX5, TXNRD2, BCL2, NDUFB1, NDUFB11, NDUFA7, GPX4, VPS9D1, COX5B, COX6A1, VDAC2, NDUFB6, NDUFAF2, NDUFA6, NCSTN, COXFA4L2, SURF1, PDHA1, OGDH, SDHD, COX7A2, APP, ATP5F1D, COX17, BACE1, ACO2, ACO1, CYCS, ATP5MG, ATP5MC2, NDUFS1, PSEN1, ATP5F1C, NDUFV2, COX5A, COX7A1, HTRA2, VDAC1, ATP5PB, NDUFA2, ATP5MC1, COX11, NDUFB8, COX15, NDUFB10, COX10, COX7A2L, CPT1A, NDUFA5, GLRX2, SDHC, GPX7, VDAC3, CYB5A, PRDX3, CYC1, NDUFS5, COX4I1, CASP9, UQCRC1, CAT, NDUFB3, APH1A, NDUFS6, SNCA, UQCRFS1, ATP5PF, NDUFA13, AIFM1, COX7C, NDUFB5, ATP5ME, MAPK9, NDUFB4, ATP5F1E
Column: 41467_2019_11335_MOESM9_ESM.xlsx-Sheet1-Mitochondrial-related_Genes
Caption: of expression of a set of 143 genes related to mitochondrial function (Supplementary Data **7**)  Supplementary Data 7

Genes (30): WDR6, IL36R, SNX18, ZNF324B, NIM1K, TRO, RIMS3, RTL1, RASL11B, CRY1, TUB, TFR2, DBP, IFRD2, NIT1, DGAT2, RCBTB2, CIART, SETD4, SH2D5, ASB2, AKAP8, OGDHL, OPRL1, NARF, PNMA3, DONSON, NAA40, ZNF821, TCIM
Column: 41467_2019_11335_MOESM7_ESM.xlsx-Sheet1-genes
Caption: in control subjects and 708 rhythmic genes in subjects with schizophrenia at p < 0.0**5**  Supplementary Data 5

Genes (959): TMEM38A, PRRG3, MCRS1, ATP6V1B2, ARHGAP30, SEC23A, FCGR2A, IL18BP, RNF182, LPIN3, TGFB1, ALPK1, KLF11, PKNOX1, TRMO, RNF169, MFAP3L, SUCLA2, POLDIP2, DYSF, ZNF630, SYNE2, PPP2R1B, POLDIP3, ZBTB26, PRPF38A, SAP30L, HSDL1, DOCK10, CDT1, MRO, KCNK1, GAREM1, ZSCAN30, KDM1B, PREP, ANKRD2, ADAMTSL3, TLR2, TMEM176A, CADPS2, IFI16, ARPC1A, ZNF551, GMPR, LNP1, ECHDC2, TM7SF3, ZEB2, NSMCE2, KLHDC3, HMGN2, IKBKB, RHBDF2, BHLHE41, WDR47, BCL2, SLC9B2, DPYSL2, WWTR1, TGFBR3, NDRG3, JPT2, NT5M, TGFB3, ANXA6, VWC2, TCF12, NEUROD1, DUSP2, IL1R1, ZFHX3, CGREF1, C4orf36, VDAC1, RUNX2, TRUB2, PDLIM3, RAB3GAP1, IARS1, DDX25, ANP32A, ARPC5L, RCBTB1, PARP14, TNS1, OPHN1, TENT5A, TBC1D2, GLS2, PRELP, UROS, ETV6, BTN3A1, SMIM43, ZNF343, ARHGAP19, ZNF347, ZNF425, ARL4D, ATOH8, NFKBIZ, ARFGEF2, NIF3L1, ZNF155, BTN3A2, CP, EID2, AMACR, SOX9, CALCOCO2, IL4R, ATXN2, FTCDNL1, MTMR11, CCDC136, TUG1, PIK3R5, NLRC5, IFT52, STON2, C1QB, MAB21L3, RPAP1, BEND5, PDCD4, RAB29, SMYD2, AQP4, PRR4, RELL2, FBXL2, SP110, PSMA5, HNRNPH3, PARVG, DOCK6, NMT2, HNRNPA1, TEP1, SNX29, RBMS2, NOD1, PNMA2, FNDC5, RBM45, ATP10D, LAMC1, ADPRM, NHSL2, UBE2E3, NT5C2, CFLAR, MOV10, SMYD3, PRKCB, ARHGAP25, ALDH6A1, OLFML2A, POLG2, KIF13A, GRAMD2B, RASGRP1, TMEM209, CTDSP2, MR1, LARS2, LARP6, TOB2, LOXL3, LIX1, BBS7, HYLS1, RDH12, C5orf34, RBM17, DIRAS2, BLTP3B, ELMOD1, PABPC1, DPP9, MORC4, CDH12, PDF, ANAPC7, DPF2, CAVIN3, GFUS, ING1, MAP10, IAH1, FYB1, FARP1, HMGXB4, NUMB, ACTR1A, KCTD12, NUPR1, FPR1, OLFM1, PLCE1, PGRMC1, PAM, PHKG2, RASGEF1A, RUNX1T1, ZNF329, TNFAIP3, ZNF660, GLIS3, NIPSNAP2, PDE3A, EDNRA, DTX3L, YARS2, ALKBH3, LYN, SMAD9, VCL, GARRE1, CAPN2, PI16, CARD8, DISP1, FLNB, TP53, THOC7, C6orf120, KIF21A, CCT2, ANAPC5, GALNT15, FNDC4, GAB3, PRSS3, ZCCHC4, FAHD1, ZNF669, MS4A7, HSPB8, ARRDC3, TMEM176B, ELOVL2, MEIS2, ZNF677, GPHN, KRI1, BAG3, DMXL2, CBLN2, SERPINE2, TTC8, PTPN12, LEPROT, PDXDC1, KCNS3, LYRM4, BFSP1, C1QTNF3, OCLN, METTL9, ATP6AP2, PARP4, F11R, TIMP2, NDUFAF5, MRGBP, VPS33B, TMEM62, TMEM109, MSN, PEX6, CNIH3, CCDC117, ACAT2, TESC, ZNF486, DAW1, TBC1D9, WASF2, FH, GRAMD2A, RAP1B, TXLNG, ADAMTS9, B3GAT2, AFF1, NEDD4, COMMD5, GJA1, GTF2H2, ENTPD4, GALNT16, TAP1, EXTL2, CRISPLD2, FKBP14, IRAK3, NYNRIN, FAM131B, DHRS7B, GAB2, XXYLT1, BZW2, SENP5, PHYKPL, ZNF185, FGF13, PRC1, WDFY4, TMEM182, AK4, SLC9A6, SFXN1, RFFL, AQP9, TRPC3, DHX34, PDCD2, PHF8, TRIM22, NGRN, SPEN, CYP4X1, EYA3, ITGA2, CDKN1A, TBCC, PRKCSH, PSAT1, RAD51B, RPRD1B, BCKDHB, DDX28, REST, ABI3BP, TRAF3IP2, SKIC8, ARL16, YAP1, HMGB2, LAPTM5, ARHGEF1, RPP40, PGBD4, AUH, EYA2, COA1, KNSTRN, BID, CXCL16, GPLD1, AP3M1, GXYLT1, ANO2, LRPPRC, PSPH, NASP, RRP36, ASL, SAMD9L, LRRC32, CNTN6, PHB2, PIM3, ZNF326, MED28, DNMBP, ZWILCH, VSNL1, MAP3K8, CTSS, AUNIP, TMEM119, LYSMD2, SP1, DTD1, IL17RD, PGP, CIITA, GABPB2, MAP3K14, RNF8, DNALI1, ZNF221, DYNLT1, CFAP57, TGM2, SLC35F3, TXNRD3, CD36, ASNS, EMP1, ABCF2, CGN, FN1, SRSF2, TAF4, FYRD1, FBXO9, SOWAHB, HSPG2, NECAB3, KRT5, SLC7A5, EFEMP1, ADAMTS2, CAMK2G, RBM12B, SLC25A30, CBFB, PPP4R4, ARHGAP31, PCTP, LSG1, MAOB, CENPN, TRIM14, CD74, WDFY2, CDK11A, PEDS1, LRRC17, OPN3, DCTN2, NCAPG2, JAG1, FLNA, GLT1D1, CYRIB, ZNF25, NIBAN1, LUC7L2, VASP, PPP1R2, UBE3C, NIPA2, CASC3, C1QC, RDH14, LYRM9, UQCRC1, CBLB, MTFR1, LITAF, TRIM25, LRAT, NTN4, SPEF1, C1QBP, MAP2K4, GREB1, HELZ2, NTHL1, SERPINA3, DALRD3, APP, MCM4, TMEM18, CHMP7, ZNF554, TRIM38, KDELR1, TMEM108, TTC9B, CKAP4, UGDH, SH3TC1, SVOP, DCBLD1, CPAMD8, ARHGAP42, SNX25, SPATA13, ITGA4, MRPL1, CLGN, TAL1, HOMEZ, RRAGA, HES4, ITGAM, SVIL, ATF7, BABAM1, KLF6, MAML2, MYO1F, GPR137B, CRYM, IL17RB, GBP1, C16orf89, SRSF6, LMO4, PTAFR, HMGCR, PLEKHF2, ATP1B1, PDHB, PANK2, OXSM, LASP1NB, PAK2, ST3GAL5, PITHD1, FAM162B, DRAM1, KDM6A, TMCC3, IL10RB, MOB3B, RIPK2, TRPS1, TP53INP1, RASL10A, SLC25A12, CD99, PELI3, HNRNPA2B1, AP2M1, SRGAP1, SLC16A2, CEP128, ENG, UBE2H, NDE1, PACRG, TMEM70, C19orf12, PDE1A, NUDT16, G3BP1, SNAP25, TRA2A, NPL, SCG5, VANGL2, ITGA5, TRMT10B, NPM2, NLRC3, S100A9, BEST1, CLTC, PAX6, IQGAP1, SDHAF2, PIWIL4, PARD6A, COPS3, PNN, BAALC, E2F1, PALMD, VIPR2, FAM174A, RANBP1, AFG3L2, PHACTR4, RBMXL1, KBTBD4, ITGA10, MOSPD2, KSR1, SLC35F1, CDC14A, FAM163A, NDUFA9, ZDHHC22, ARF5, PINK1, RFWD3, TNFRSF1B, DDX1, PMS2, GBP4, MRPL32, GNA13, TSNAXIP1, CDH5, SETD1B, UBXN2B, ITPRIPL2, CMTM3, MRTO4, OTOGL, DCAF12, STUB1, CD22, INPP5D, TTC7A, SIGLEC8, HIVEP3, NPTX2, SRSF9, PLPP5, SLC16A9, BTBD6, WSB2, GOLIM4, B4GALT1, HEY1, SPRY1, EIF2B5, S1PR3, TMEM183A, SLCO2B1, TMEM131L, YEATS4, MCHR2, POLR2C, COX18, FZD7, PRR14, LPAR5, SHLD1, MDH1, ATP11A, NCBP2, ZC3H18, SERTAD2, AKNA, RAB3D, IMPG2, STX17, DDX17, SALL1, CCN1, SPATS2, JRKL, CTH, VDAC3, TRIM37, GREB1L, STK32A, YTHDC1, TNFRSF1A, TRPV2, PCDHGB3, CCDC25, RREB1, FAM216A, PPEF1, HCLS1, CD44, TMCC1, CPS1, ACTR1B, EGLN3, ALG1, RPP38, GMIP, SLC14A1, AGA, PXN, MAP4K4, TARS2, IKZF2, EPS8, ATP5F1A, PAICS, ME3, DCAF6, KLHDC2, HNRNPM, DUSP18, GPR158, ALDH1A3, CSF1, NRP2, CYBRD1, ARIH2, MFF, REXO5, GSS, FNBP1L, IFT57, PRR13, GTF2H1, RWDD2A, GSTZ1, APOL6, KIAA1328, HDAC4, FBXO15, ZNF844, APBA2, CSTF1, WWC2, SLC24A4, NCKAP1, PRKX, LATS2, CERS2, MCHR1, ZNF35, PIGM, LANCL3, XPNPEP1, SEMA6A, PDCD6, MDC1, PPP3CC, SNN, EXO5, NDUFS1, PODXL, BTN3A3, RECQL5, ABCC12, TMEM39A, BTG2, NCKAP5, STK10, PAFAH1B1, FAM107A, METTL16, EIPR1, XAF1, PCMT1, PPFIBP2, BST2, TRIT1, ANTXR2, CA10, COL21A1, ASB8, MAPK9, BIRC3, EPB41L2, TXNL4B, RBM14, MREG, LONRF3, CCNDBP1, AP5S1, CIAO1, LMAN1, FGD2, ASH2L, GNG5, EPAS1, LCP2, KCNMB4, SMIM19, CMKLR1, NKAP, SOX2, CA4, FAM114A1, HGF, USP54, RBM3, FGL2, ATMIN, CAMK1, ZNF831, ROR1, GSTA4, TMEM203, HTR2A, AKAP19, INSYN2B, PDK4, MKNK2, SRD5A1, IER2, MOB3C, WIPF1, NDUFAF6, IQCK, ZNF619, RBM48, ANKMY2, CREB3L2, CPNE9, MTMR14, ATF6B, IL10RA, IRF1, FCGR1A, P2RX7, CLK2, DERL1, RANBP10, LNX1, RGS6, RIT1, C3orf80, FAM131A, OSCP1, PTCHD4, HSPA5, NELL1, DDAH1, AK5, IARS2, FKBPL, STARD8, C1orf198, TP53BP2, ADIPOR2, POLR1D, ZNF821, ADAMTSL1, ZBTB34, ATP23, MCL1, ZNF397, HNRNPH1, KIAA0319L, MED20, MGST1, CNN3, BCCIP, SLC9A9, RGS4, UBALD2, ITFG1, SCN1B, SLC2A12, FIGNL1, MRPS16, THAP11, FRA10AC1, MYL12B, EMX2, MYOF, CCNA2, CAB39L, SAE1, GABPB1, JMJD6, MON1B, NDRG4, ARHGDIG, AHNAK, PHF12, CABCOCO1, ZBTB37, ENSA, DNM1L, EXOSC9, PRTG, NIT2, PDXP, C18orf21, DOCK8, NAP1L3, INPP1, PRPH2, TTC6, SNRPN, CHST3, OAT, OLA1, CDC123, RPIA, LCP1, ICA1, FBXO34, SOCS2, NCBP3, SMOC1, CRYAB, RUNX1, RAB13, DPYSL3, FAM222B, CHD7, PGR, FAT3, SLC39A10, HIBCH, GIMAP8, ZNF438, ICMT, KANK1, VSIR, SLC7A2, CDK14, TMIGD3, MAP7D3, NFATC2, OPTN, ZC3HAV1, RAB37, CHKB, SLX4IP, YBX3, GATC, GPR150, CRLS1, FKBP5, DDHD2, ERICH1, PLCL2, SEC14L2, ELF1, KCMF1, DDB1, ZRSR2, GRB2, NUBPL, MRPL21, DPY19L3, GRHL1, ZNF586, CA12, PYGO2, CDC42EP2, MOAP1, CDK18, RILP, HEG1, SV2B, TRIM56, SEM1, MEIS1, POLR2B, C17orf75, APLNR, IGF1R, TJAP1, ZFP36L1, ZNF70, FASTKD3, FNDC3B, F2R, ZNF217, PMP22, SPTLC3, MYH7, PKM, GALNT11, STK17B, CSF3R, CHRAC1, COL4A4, SLC30A10, LHFPL2, SLC25A3, TGIF1, HSPB1, FERMT2, SSH2, FLI1, ANOS1, PCDHGB6, NQO1, CA5B, TNNI3K, HDAC7, AHCYL1, TEDC2, IGFBP5, FAM162A, VPS45
Column: 41467_2019_11335_MOESM12_ESM.xlsx-Sheet1-Genes
Caption: disease effect based on Bayesian information criterion (BIC) for each gene individually45. Supplementary Data **10**  Supplementary Data 10

Paper: PMC6689017 (part 1 of 2)
